Paper: PMC6405297
Gene lists read by software from the paper's tables and supplementary files (Rummagene). Names were converted to human gene symbols, whatever the organism studied; row order is not kept.

Column: NIHMS1518743-supplement-Supp_Table_3.xlsx-Sheet1-Gene_Symbol
Caption: as a therapeutic vulnerability. Using a focused CRISPR library targeting 200 core metabolic enzymes (**Supplementary Table 3**)
Genes (200): ADO, SPHK1, CAT, COX10, SLC7A5, CPT1C, CRAT, MDH1, IDH2, HPSE, DGAT2, SUOX, ELOVL5, ME2, PYCR1, NNT, GLS2, PRMT5, NDUFS1, MMAB, ACSL4, PDHA1, CPT1A, BDH1, AGPS, AHCYL2, FLAD1, PTDSS2, CA2, SLC16A1, COQ6, BDH2, TKT, ABCB7, IDO1, SCARB1, OAT, CYP4A11, UQCRB, GSR, UGCG, MTR, DMAC2L, GOT2, ABCD1, NDUFB4, CA9, PEMT, IVD, FADS2, EXT2, ELOVL2, ACADM, PYGL, LDHB, ARG1, FTCD, HMGCR, PYCR2, ACACA, ASS1, XDH, FAH, GPT2, CPS1, ECHS1, OXCT1, GLUD2, AGXT, SLC29A1, ALAD, NAPRT, KYNU, PYCR3, SMPD1, MPC1, GLUL, ALDH2, ACO1, LDLR, HMGCS2, CHKA, ACLY, BAAT, NADK, PNPO, TH, CKB, AGPAT1, CTRL, MLYCD, PSAT1, AGPAT2, SQLE, BCKDHB, PC, SLC7A11, ACSS2, GCLC, CERK, NPC1, GPX4, GYS1, GCAT, DPYD, UGDH, GLS, GCDH, BSCL2, ACAT1, LIPA, TXNRD1, MMUT, PRPS2, PCYT1A, HPRT1, MSRB2, QPRT, PDSS1, GPAT4, ODC1, GLUD1, ACAD10, PFKM, SLC2A5, HMBS, GNMT, ACADS, ALDH18A1, GAMT, GSS, GLDC, MTHFD1, IDH1, SLC2A3, SOD1, BCAT1, MTRR, MTHFD2, NOX1, PCCA, AASS, ME1, ASL, GALT, SLC2A1, DHODH, BCAT2, ACADSB, CBS, SLC1A5, TALDO1, PRODH, ASAH1, ASNS, AHCYL1, FASN, MDH2, SDHB, G6PD, AACS, MGLL, SPTLC1, COX5B, BCS1L, GPX1, MOCS2, CPOX, SHMT1, DHCR24, PHGDH, ACADVL, NOS2, PCK1, SCD, FDXR, GOT1, HSD17B4, CTH, PHYH, DGAT1, NAMPT, MTAP, ACSS1, ETFB, ACOX1, HADHA, PCK2, ARG2, ACSL3, CLIC4, HK2, SHMT2, CHKB, ASRGL1, NADSYN1, SLC9A1, PRPS1, NFS1, CPT2
